Paper: PMC12131354
Gene lists read by software from the paper's tables and supplementary files (Rummagene). Names were converted to human gene symbols, whatever the organism studied; row order is not kept.

Column: 13023_2025_3759_MOESM2_ESM.xlsx-Sheet1-Gene_identified
Genes (7): GLI3, ITGA11, MRC2, NF1, NPR2, PTH1R, RYR1
